Gene lists read by software from the paper's tables and supplementary files (Rummagene). Names were converted to human gene symbols, whatever the organism studied; row order is not kept.

Genes (10): GAPDH, MMP10, MMP12, MMP13, MMP14, MMP2, MMP3, MMP7, MMP8, MMP9
Column: pone.0090099.s005.docx-0-GENE
Caption: 3. Primers sequences and amplification conditions for sqRT-PCR and for qRT-PCR are indicated in **Tables S1**  Specific primers used for semiquantitative PCR. Sequence of oligonucleotides, forward (F) and reverse (R), for sqRT-PCR. The amplicon size is indicated in pair bases (pb). sqRT-PCR conditions were optimized for each primer-pair. Amplification reactions consisted of following steps: 95°C for 5 min, 25–30 cycles at 95°C for 30 sec; optimized annealing temperatures for 30 sec and 72°C for 10 min.(DOCX)  Click here for additional data file

Paper: PMC3967990
